Paper: PMC10856679
Source: Rummagene, which extracts columns of genes from supplementary tables. Genes are given as human symbols even where the study used another organism, and not in the table's order.

Column: materials-17-00546.nxml-Table_5-Elements
Genes (6): C4A, C3, C5, CD2AP, C6, C2
